Paper: PMC5085789
Source: Rummagene, which extracts columns of genes from supplementary tables. Genes are given as human symbols even where the study used another organism, and not in the table's order.

Column: ijms-17-01765.nxml--Haplotype
Caption: 4-, 3- and 2-SNP haplotypes identified considering the EUR population. Data are reported in **Table 3**  Haplotype association analysis in NLGN4X (ITA control population)GTGCGTGTGCGTGCGTGTGCGTGTGCGCGGCCG
Genes (5): CTSG, GC, GCG, GGT1, TGM2
